Source: Rummagene, which extracts columns of genes from supplementary tables. Genes are given as human symbols even where the study used another organism, and not in the table's order.

Genes (45): BCL6B, CD14, MUC12, ZDHHC11B, NRP2, NHERF2, LGALS1, BAIAP3, TRIM47, DHCR24, MAMDC2, S100A10, LTK, PNMT, PXDN, COMMD3-BMI1, LMNA, CRIP1, TUBB3, SERPINI2, MYRF, FIBCD1, AHNAK, MMP15, IL5RA, TPSAB1, ELAVL4, TPPP, ANXA2, TPSD1, TGFB1I1, ARTN, TPPP3, CPAMD8, CYSLTR2, TPSB2, ASAP2, PTPRH, CRIP2, EMP1, SIGLEC6, ANXA8, IL17RB, FADS2, NEFH
Column: 12967_2022_3556_MOESM8_ESM.xlsx-Sheet1-Table_S1_Highly_expressed_genes_identified_in_CD34_CD117dim_-high_group_compared_with_CD34_CD117dim_-low_group
Caption: group and the CD34+CD117dim%-low group were extracted from the RNA-seq data of 62 t (**8**)  Additional file 8: Table S1. Highly expressed genes identified in CD34+CD117dim%-high group compared with CD34+CD117dim%-low group from OEP000629 of the National Omics Data Encyclopedia (NODE)

Paper: PMC9373712
